Paper: PMC4576903
Gene lists read by software from the paper's tables and supplementary files (Rummagene). Names were converted to human gene symbols, whatever the organism studied; row order is not kept.

Column: copd-10-1957.nxml--Gene
Caption: The 16 with the highest transformed spectral counts were detected in 64%–100% of samples (**Table 2**)  Proteins with the highest spectral counts in the 56 induced sputum specimens (mean [95% confidence interval])IGHA1DMBT1IGJALBLYZBPIFB1IGHG1IGHA2IGK@LTFMUC5BSCGB1A1PIGRSLPIAZGP1ACTB
Genes (13): ACTB ALB AZGP1 BPIFB1 DMBT1 IGK JCHAIN LTF LYZ MUC5B PIGR SCGB1A1 SLPI
